Paper: PMC8695909
Gene lists read by software from the paper's tables and supplementary files (Rummagene). Names were converted to human gene symbols, whatever the organism studied; row order is not kept.

Column: DataSheet_2.xlsx-Figure_4F-Unnamed_1
Caption: Click here for additional data file
Genes (8): CCND1, CD44, HNF1A, LEF1, MMP7, MT-CO2, MYC, TCF4
